Gene lists read by software from the paper's tables and supplementary files (Rummagene). Names were converted to human gene symbols, whatever the organism studied; row order is not kept.

Genes (7): FGF5 FGF4 FGF10 FGF9 FGF7 FGF3 FGF17
Column: ADVS-11-2308306-s001.pdf-3-FGF8

Genes (17): TBX6 DMRT2 MYOG MEOX1 SIX1 HOXB8 HOXB1 HOXB2 MSGN1 MYOD1 PAX3 HOXA1 MYF5 HOXB9 TBXT HOXB3 TCF15
Column: ADVS-11-2308306-s001.pdf-21-Gene

Paper: PMC11234437
